Gene lists read by software from the paper's tables and supplementary files (Rummagene). Names were converted to human gene symbols, whatever the organism studied; row order is not kept.

Genes (8): CCND2, CDC6, ELAVL1, MAPT, MGMT, PAX3, PDCL, ZFR
Column: krnb-14-07-1306171.nxml--Gene
Caption: controlling the presence or absence of destabilising or stabilizing RNA binding protein recognition motifs (**Table 6**)  Examples of genes producing differentially regulated UTR-APA isoformsCCND2CDC6ELAVL1 (HuR)MAPTMGMTPAX3PDCLZFR

Paper: PMC5546720
